Gene lists read by software from the paper's tables and supplementary files (Rummagene). Names were converted to human gene symbols, whatever the organism studied; row order is not kept.

Genes (7): PLAT, C6, GTF2IRD1, TEAD1, C4A, C7, C5
Column: 41467_2025_67409_MOESM4_ESM.xlsx-Supplementary_Figure_4-Unnamed_1; 41467_2025_67409_MOESM4_ESM.xlsx-Supplementary_Figure_5-Unnamed_1; 41467_2025_67409_MOESM4_ESM.xlsx-Supplementary_Figure_6-Unnamed_1; 41467_2025_67409_MOESM4_ESM.xlsx-Supplementary_Figure_7-Unnamed_1; 41467_2025_67409_MOESM4_ESM.xlsx-Supplementary_Figure_8-Unnamed_1; and 18 more

Genes (8): GTF2IRD1, C7, C3, C5, C4A, C6, PLAT, C2
Column: 41467_2025_67409_MOESM4_ESM.xlsx-Supplementary_Figure_30-Unnamed_2; 41467_2025_67409_MOESM4_ESM.xlsx-Supplementary_Figure_32-Unnamed_1; 41467_2025_67409_MOESM4_ESM.xlsx-Supplementary_Figure_34-Unnamed_2; 41467_2025_67409_MOESM4_ESM.xlsx-Supplementary_Figure_35-Unnamed_2; 41467_2025_67409_MOESM4_ESM.xlsx-Supplementary_Figure_37-Unnamed_2

Genes (9): C5, C6, C4A, GTF2IRD1, PLAT, C7, PSMD1, C2, C3
Column: 41467_2025_67409_MOESM4_ESM.xlsx-Supplementary_Figure_38-Unnamed_2

Paper: PMC12816627
